Paper: PMC6168629
Source: Rummagene, which extracts columns of genes from supplementary tables. Genes are given as human symbols even where the study used another organism, and not in the table's order.

Column: fonc-08-00408.nxml--GENE_NAME
Caption: associated with active genes, whereas H3K9, H3K27, and H4K20 methylation correlates with transcriptional repression (**1**)  Human 2-OGDDs with histone lysine demethylase activityKDM2AKDM2BKDM3AKDM3BKDM4AKDM4BKDM4CKDM4DKDM4EKDM5AKDM5BKDM5CKDM5DKDM6AKDM6BKDM6CKDM7AKDM7BKDM7CKDM8RIOX1RIOX2
Genes (22): KDM3A, KDM3B, KDM8, RIOX1, KDM4E, PHF8, UTY, KDM5A, KDM7A, KDM6A, KDM5D, KDM6B, KDM4B, PHF2, KDM4C, RIOX2, KDM2B, KDM5B, KDM5C, KDM4A, KDM4D, KDM2A
